Paper: PMC6756037 (part 5 of 6)
Gene lists read by software from the paper's tables and supplementary files (Rummagene). Names were converted to human gene symbols, whatever the organism studied; row order is not kept.

Column: 41375_2019_392_MOESM7_ESM.xlsx-PC_signature_genes-Unnamed_1
Caption: downregulated in prePBs and PBs compared with MBC (Supplementary Fig. S8A and Supplementary Table **S4**)  Supplementary Table S4
Genes (1579): AAAS, AAK1, AARS1, ABCB6, ABCC3, ABCC4, ABCF2, ABHD1, ABHD12, ABHD14A, ABHD3, ABHD4, ABHD5, ACADM, ACADVL, ACAP3, ACO1, ACOX1, ACOXL, ACP2, ACSL4, ACSL5, ACSS2, ACTA2, ACTR8, ACVR1, ADA, ADA2, ADAM10, ADAR, ADHFE1, ADI1, ADORA2A, ADPRS, AEN, AFF1, AGA, AGPAT3, AGPS, AIFM1, AIFM2, AIG1, AIM2, AK2, AK3, AKR1A1, ALAD, ALDH1L2, ALDH3A2, ALDH8A1, ALG1, ALG10, ALG2, ALG3, ALG5, ALG8, ALG9, AMACR, AMDHD2, AMIGO3, ANG, ANGEL1, ANKIB1, ANKRD10, ANKRD12, ANKRD16, ANKRD36, ANKRD46, ANXA5, AP2B1, APBB3, APMAP, APOBEC3F, APOBEC3G, APOL1, APOL2, APOL3, APOL6, APOO, APTX, AQP3, ARF4, ARFGAP3, ARFIP1, ARHGAP18, ARHGAP27, ARHGAP42, ARHGAP44, ARHGAP6, ARHGEF19, ARHGEF3, ARHGEF40, ARHGEF5, ARHGEF9, ARID3A, ARL3, ARL5B, ARMCX3, ARRDC3, ARSA, ARSB, ART5, ARV1, ARVCF, ASF1A, ASPH, ASPHD2, ASTN2, ATG4A, ATG4C, ATL1, ATOSA, ATOSB, ATOX1, ATP13A1, ATP2B4, ATP6AP1, ATP6AP2, ATP6V1C1, ATP7A, ATP8B2, ATRN, ATXN1, AUH, AURKA, AVEN, AVPI1, AZI2, B3GALNT2, B3GNT9, B4GALT3, B9D1, BAG1, BARD1, BAZ1A, BBS1, BBS12, BCAN, BCAS3, BCKDK, BCL2, BCL2L1, BCL2L14, BCL2L2, BET1, BHLHE41, BICRA, BKGD, BLNK, BLOC1S3, BLVRB, BLZF1, BMF, BMP6, BPGM, BPNT2, BRCA2, BRD8, BSCL2, BSG, BSPRY, BST2, BTAF1, BTBD7, BTD, BTG2, BTN3A1, BTN3A2, BTN3A3, BUB1, C11orf24, C11orf68, C14orf119, C1GALT1C1, C1R, C1orf216, C1orf53, C21orf91, C2CD2, C3orf18, C4A, C4orf33, C5orf22, C6orf89, CABLES1, CABP4, CACNG4, CADM1, CALHM2, CALU, CAMSAP2, CAND1, CAPN12, CAPN2, CAPRIN2, CARD16, CARD6, CASK, CASP1, CASP10, CASP3, CASP4, CAV1, CBY1, CC2D1B, CCDC117, CCDC127, CCDC32, CCDC47, CCDC51, CCDC85C, CCND2, CCNP, CCPG1, CCR10, CCR2, CD164, CD226, CD27, CD274, CD300A, CD38, CD59, CD6, CD63, CD70, CD99L2, CDC14B, CDC37L1, CDC50A, CDIP1, CDIPT, CDK2AP2, CDK5, CDK5RAP3, CDKN1A, CDKN1B, CDKN1C, CDKN2C, CDPF1, CDR2, CDRT4, CEP128, CEP19, CEP70, CEP72, CERS6, CES2, CFAP206, CFB, CFLAR, CGAS, CHAC2, CHCHD4, CHID1, CHMP5, CHODL, CHPF2, CHST11, CHST12, CHST15, CHST2, CHSY1, CIB2, CIMAP1B, CINP, CIRBP, CKAP2, CKAP4, CKLF, CLCC1, CLCN3, CLDN12, CLDND1, CLIC4, CLIP4, CLN3, CLN5, CLOCK, CLPTM1L, CLPX, CMPK2, CNKSR1, CNOT1, CNP, CNPY2, COG3, COG6, COL24A1, COMMD3, COMT, COPB2, COPG1, COPS7B, COPZ1, COQ4, COQ6, COQ9, CORT, COX18, COX5A, CPAP, CPEB2, CPEB3, CPEB4, CPED1, CPNE5, CPOX, CRACR2B, CRB3, CREB3L2, CREBL2, CRELD2, CREM, CRIPT, CRLS1, CRTC3, CRYBG3, CSF2RB, CSGALNACT1, CSNK1E, CSRNP2, CTAGE4, CTBS, CTC1, CTCF, CTH, CTNNA1, CTSA, CTSB, CTSC, CTSO, CUL4B, CUTC, CXXC1, CYB561, CYB561D2, CYB5D2, CYBC1, CYFIP1, CYP2E1, CYSLTR1, CYTH2, CYTH4, CYTIP, DCAF5, DCAF6, DCBLD1, DCP1B, DCPH1, DCPS, DCTD, DCUN1D3, DDX19A, DDX5, DDX60, DDX60L, DECR2, DENND5B, DEPP1, DERL3, DESI1, DEXI, DGLUCY, DHDDS, DHFR2, DHRS1, DHTKD1, DHX29, DHX58, DIPK1A, DISC1, DLAT, DNAJB11, DNAJB9, DNAJC1, DNAJC24, DNAJC5, DNAJC6, DNASE1, DNASE2, DOK3, DOLK, DOP1A, DPY19L1, DPY19L4, DRAM1, DST, DTD2, DTWD1, DTX3L, DUSP16, DUSP26, DUSP5, DUSP7, DVL1, DYNLL1, DYNLT1, E2F5, E2F6, EAF2, EBAG9, ECI2, ECT2, EDEM2, EDEM3, EEF1AKMT3, EEF2K, EFEMP2, EFNA4, EHD4, EHHADH, EIF2AK2, EIF2B3, EIF2S1, EIF3J, EIF4E3, EIF5B, ELAC1, ELAVL1, ELK3, ELL2, ELMO2, ELMOD2, ELMOD3, ELP4, EMC2, EMC7, EML3, ENPP2, ENTPD1, ENTPD6, ENTPD7, EPB41L4A, EPM2AIP1, EPOR, EPRS1, EPS15, EPSTI1, ERAP1, ERCC4, ERGIC2, ERH, ERLEC1, ERN1, ERP44, ESR1, ETNK1, EVA1B, EVI2A, EXD2, EXOC4, EYA2, EYA3, FAABTP, FAM114A1, FAM114A2, FAM117A, FAM120B, FAM131A, FAM13A, FAM149A, FAM171A1, FAM174A, FAM20C, FAM217B, FAM47E, FAM8A1, FAN1, FAS, FBXL16, FBXO16, FBXO22, FBXO6, FBXW7, FCGR2B, FCHSD2, FCRL5, FDXR, FECH, FER, FERRY3, FGF7, FGFR1OP2, FGL2, FHIP2B, FICD, FKBP11, FKBP14, FKBP2, FNDC3A, FNDC3B, FOCAD, FOXK2, FOXO3, FPGT, FRZB, FTL, FTO, FUCA2, FURIN, FUT8, FXR2, FYCO1, GAB1, GAB3, GADD45A, GALK2, GALNT2, GALNT3, GAS6, GATA3, GBA1, GBP1, GBP3, GBP5, GCLC, GDE1, GFI1, GFPT1, GGCX, GGPS1, GGTLC1, GIGYF2, GIN1, GINS1, GIPR, GJB3, GLA, GLCCI1, GLDC, GLMP, GLRX, GLRX2, GLT8D1, GLT8D2, GM2A, GMPR, GNG5, GNPDA1, GNPNAT1, GNS, GOLGA1, GOLGA3, GOLGA5, GOLGB1, GOLIM4, GOLPH3, GOLPH3L, GOLT1B, GOPC, GORASP1, GORASP2, GOSR2, GPHN, GPHRA, GPHRB, GPKOW, GPR155, GPR180, GPR19, GPR55, GRN, GSDMB, GSS, GSTM3, GSTP1, GTF2A1, GTF2E1, GTF2E2, GTF2H1, GTF3A, GTF3C6, GTPBP1, GUSB, GYS1, GZMB, H1-2, H2AC15, H2AC18, H2AC6, H2AC7, H2BC12, H2BC21, H2BC5, H2BC9, H3C10, H4C1, HCFC2, HDAC5, HDHD3, HDLBP, HEATR5A, HECTD3, HELB, HERC5, HERC6, HEXB, HEXIM1, HEXIM2, HIBCH, HIGD1A, HIPK2, HIVEP2, HM13, HMGCL, HMGN4, HMGN5, HPCAL1, HR, HS2ST1, HSD17B4, HSP90B1, HSPA13, HSPA1L, HSPA5, HYOU1, ICAM2, ICAM3, ICMT, IDH1, IDH2, IDH3A, IER3IP1, IFI16, IFI27, IFI27L1, IFI30, IFI35, IFI44, IFI44L, IFI6, IFIH1, IFIT1, IFIT3, IFIT5, IFITM1, IFNAR1, IFNAR2, IFNLR1, IFT38, IGF1, IGF2R, IGH, IGK, IGLL5, IL15, IL15RA, IL1RN, IL6R, IL6ST, IMMP1L, INPP1, INPP4A, INSIG2, INTS8, IP6K2, IPO11, IQCB1, IQCE, IQGAP2, IRAK1, IRF1, IRF2, IRF4, IRF7, IRF9, IRS1, ISG15, ISG20, ISOC1, ISYNA1, ITFG1, ITGA6, ITGAL, ITGAV, ITM2A, ITM2B, ITM2C, JCHAIN, KAT2B, KCNA2, KCNA3, KCNK6, KCNN3, KCTD1, KCTD21, KDELR1, KDELR2, KDM5A, KEAP1, KHK, KIAA0040, KIAA0319L, KIAA0513, KIAA0930, KIF13B, KIF21A, KIFAP3, KIFBP, KLF10, KLHDC4, KLHDC8B, KLHDC9, KLHL21, KLHL27, KLHL6, KMT5B, KPTN, KRTCAP2, L3HYPDH, LACTB2, LAMC1, LAMP2, LAMP3, LAP3, LARP1B, LARP4, LASP1, LAX1, LCORL, LDLRAP1, LEPROT, LGALS3BP, LIMA1, LIME1, LIN7B, LINS1, LIPA, LLGL1, LMAN1, LMAN2, LMBR1, LMBRD2, LMF1, LMO4, LNP1, LOC728392, LONP2, LPIN1, LRIF1, LRRC41, LRRC8B, LRRN1, LSM1, LUZP1, LXN, LY6E, LY96, M6PR, MACC1, MAGED1, MAGED2, MAGEH1, MAGI3, MAGT1, MAN1A1, MAN1A2, MANEA, MANEAL, MANF, MAP2K6, MAP3K13, MAU2, MAVS, MBD1, MBD5, MBTPS2, MCC, MCEE, MCL1, MCUR1, MDK, MDM2, MED12, MED20, MED8, MEF2B, MEF2D, MEI1, MESD, METTL13, METTL6, MFAP3, MFF, MFSD11, MFSD12, MFSD8, MGAT1, MGAT2, MGAT3, MGLL, MIA3, MICALL1, MICALL2, MID1, MIMS2, MINAR1, MINDY1, MINDY2, MINPP1, MKKS, MKLN1, MKRN2, MLEC, MLKL, MLX, MOB3C, MOGS, MON1A, MON2, MOSPD1, MOSPD2, MOV10, MPHOSPH8, MPZL1, MR1, MRC2, MRFAP1L1, MRNIP, MRPL17, MRPL18, MRPL19, MRPL34, MRPL35, MRPL44, MRPL51, MRPS14, MRPS18A, MRPS18C, MRPS30, MRPS31, MSANTD4, MSI2, MSL3, MSRB2, MTFR1, MTG2, MTNAP1, MUC1, MUSTN1, MX1, MX2, MYD88, MYDGF, MYH3, MYO1D, MZB1, N4BP1, NABP1, NACC2, NAGA, NAGLU, NANS, NAPA, NAPEPLD, NAT1, NAV1, NBAS, NBN, NBR1, NCALD, NCLN, NDFIP1, NDFIP2, NDST1, NDUFA8, NDUFA9, NDUFAF1, NDUFAF4, NDUFB5, NDUFC2, NDUFV3, NECAB3, NECAP1, NEK1, NEK3, NEU1, NFIL3, NFXL1, NHERF1, NHSL1, NIPAL3, NIT1, NKIRAS1, NLRC5, NME6, NMRK1, NMT2, NOC3L, NOD2, NOL3, NOL7, NOMO1, NPC2, NPEPL1, NPM2, NQO1, NRBP2, NSD1, NSMCE4A, NT5C3A, NUCB2, NUDT4, NUDT9, NUP42, NXPE3, OAS1, OAS2, OAS3, OASL, ODF2L, ODR4, OGFOD1, ORAI3, OSBPL3, OSBPL9, OSTC, OSTM1, OTUD7B, OXNAD1, OXR1, OXSM, P2RX1, P2RX4, PABIR1, PAGR1, PALM2AKAP2, PALS1, PAM, PAOX, PAPSS1, PAQR6, PARP10, PARP12, PARP14, PARP2, PARP4, PARP9, PARS2, PATL2, PCDHAC1, PCED1B, PCMTD1, PCNX1, PCTP, PCYOX1, PDE4DIP, PDHB, PDIA4, PDIA5, PDK1, PDP2, PDXK, PECAM1, PECR, PELI3, PEPD, PEX3, PGAM1, PGAP1, PGBD2, PGGHG, PGM3, PGPEP1, PHACTR4, PHF11, PHF20L1, PHF23, PHF6, PHPT1, PHTF1, PI16, PI4K2B, PIAS3, PIGK, PIGM, PIGP, PIK3R3, PIM2, PINK1, PIP4P2, PIP5K1B, PIR, PLAAT2, PLAAT4, PLCD1, PLD3, PLEKHA8, PLGLB2, PLOD3, PLPP5, PLSCR1, PLXNC1, PMEPA1, PML, PMM2, PNP, PNPO, PNPT1, POGLUT3, POLR3B, POLR3H, POMGNT1, POU5F1B, PPARA, PPCDC, PPDPF, PPIB, PPIL1, PPM1K, PPOX, PPP1R3B, PPP1R3D, PPP1R3E, PPP2CB, PPP3CB, PPP3R1, PRCP, PRDM1, PRDM15, PRDX1, PRDX3, PRDX4, PREB, PREPL, PRICKLE1, PRKAR1A, PRKCD, PRKCI, PRMT2IP, PRORP, PRRC1, PRSS16, PRX, PSAP, PSAT1, PSEN2, PSMA4, PSMA5, PSMB2, PSMB8, PSMB9, PSMD14, PSME2, PSME3, PSPH, PTCH1, PTDSS2, PTER, PTP4A3, PUS3, PWWP2A, QDPR, QKI, QNG1, QPCTL, QPRT, QSER1, RAB10, RAB23, RAB2B, RAB3D, RAB40B, RAB43, RAB5IF, RABGAP1L, RAD50, RAD9A, RASGEF1A, RASSF6, RBKS, RBM41, RBM43, RBM47, RBM4B, RBM6, RCAN1, RCBTB2, RCN1, RDH10, RDH11, RDX, REEP3, REEP5, RELL1, RER1, RESF1, RETSAT, REXO1, RFT1, RHBDD1, RHBDD3, RHBG, RHOU, RIC1, RIC8B, RIGI, RILP, RIOK2, RIOX2, RNASE4, RNASE6, RNASEL, RNF123, RNF149, RNF170, RNF185, RNF213, RNF214, RNF34, RORA, RPAP2, RPN1, RPN2, RPP40, RPRD1A, RPS27L, RRAGD, RRBP1, RSAD2, RTCA, RTN3, RTP4, RUNX2, RWDD2A, S100A11, SAMD12, SAMD9, SAMD9L, SAMHD1, SAMSN1, SAR1B, SAT1, SCAMP2, SCARB2, SCIN, SCLT1, SCN3A, SCNN1A, SCPEP1, SCRN2, SCYL3, SDC1, SDF2, SDF2L1, SDF4, SDHA, SEC11C, SEC13, SEC22B, SEC23B, SEC24A, SEC24C, SEC24D, SEC31A, SEC31B, SEC61A1, SEC62, SEC63, SEL1L, SELENOS, SELPLG, SEMA4A, SERAC1, SERINC3, SERP1, SERPINI1, SETD3, SEZ6L2, SFMBT2, SFXN5, SGCB, SGK1, SGK3, SH2B1, SHFL, SHROOM3, SIAE, SIDT1, SIK1, SIL1, SIRAL1, SIRT4, SIX5, SKA2, SLA, SLA2, SLAMF1, SLAMF7, SLC11A2, SLC12A6, SLC12A9, SLC16A14, SLC16A6, SLC17A5, SLC1A5, SLC23A1, SLC25A11, SLC25A12, SLC25A17, SLC25A20, SLC25A46, SLC29A3, SLC2A12, SLC30A1, SLC30A6, SLC31A1, SLC31A2, SLC33A1, SLC33A2, SLC35A4, SLC35A5, SLC35B1, SLC35B3, SLC35C1, SLC35E2B, SLC35F5, SLC38A10, SLC38A12, SLC38A2, SLC38A5, SLC39A1, SLC39A11, SLC39A14, SLC39A7, SLC39A8, SLC41A2, SLC44A1, SLC45A4, SLC47A1, SLC48A1, SLC4A2, SLC52A2, SLC7A11, SLC7A6, SLC7A6OS, SLCO5A1, SLFN11, SLFN12, SLFN5, SLX1A, SMAD5, SMARCA5, SMCHD1, SMOX, SMPD3, SNAPIN, SND1, SNX16, SNX18, SNX27, SOCS3, SP100, SPAG4, SPART, SPATS2, SPATS2L, SPCS1, SPCS2, SPCS3, SPIN2A, SPPL2A, SPRN, SPSB1, SQOR, SRBD1, SRGN, SRP19, SRP54, SRP68, SRP72, SRPRA, SRPRB, SRXN1, SS18, SSBP3, SSC5D, SSPN, SSR1, SSR3, SSR4, ST3GAL5, ST6GAL1, ST6GALNAC4, ST7L, ST8SIA4, STAMBP, STAMBPL1, STARD5, STAT1, STAT2, STAT3, STAT4, STAU2, STIMATE, STK3, STK40, STT3A, STT3B, STX17, SUCLA2, SUOX, SURF4, SWT1, SYNCRIP, SYNJ1, SYTL3, SYVN1, TAF5, TAF9, TAP1, TAP2, TAPBP, TAPBPL, TARS1, TARS3, TBC1D10A, TBC1D20, TBC1D23, TBC1D2B, TBC1D7, TBC1D9, TBCEL, TBL2, TCAIM, TCEANC, TCF3, TCIRG1, TCP11L1, TCTN3, TDRD7, TEAD2, TECPR2, TECR, TEF, TENT4A, TENT5C, TEX2, TEX9, THAP5, THAP6, THTPA, TIGD7, TIMM29, TIMM8B, TIMMDC1, TIMP2, TIPARP, TIRAP, TLR7, TM7SF2, TM9SF1, TM9SF2, TM9SF3, TM9SF4, TMBIM6, TMED9, TMEM106B, TMEM117, TMEM140, TMEM14C, TMEM150A, TMEM179B, TMEM184B, TMEM184C, TMEM200A, TMEM208, TMEM214, TMEM219, TMEM220, TMEM250, TMEM255A, TMEM258, TMEM273, TMEM33, TMEM39A, TMEM41B, TMEM45A, TMEM50B, TMEM65, TMEM68, TMEM70, TMEM80, TMEM9, TMT1A, TMX2, TNFAIP1, TNFRSF17, TNFSF10, TNFSF13B, TNFSF8, TNK2, TNPO1, TOLLIP, TOP1, TOR1AIP2, TOR1B, TOR4A, TPD52, TPST2, TRAM1, TRAM2, TRANK1, TRAPPC3, TRAPPC6B, TRAPPC9, TREX1, TRIB1, TRIM13, TRIM14, TRIM21, TRIM22, TRIM25, TRIM27, TRIM32, TRIM34, TRIM5, TRIM68, TRIM69, TRIM8, TRIP11, TRMT1L, TRPV6, TSEN15, TSEN2, TSLIG1, TSLIG3A, TSPAN31, TSPAN5, TST, TTC14, TTC17, TTC22, TTC38, TTC9C, TUBG2, TULP4, TXLNA, TXN, TXNDC11, TXNDC15, TXNDC5, TXNIP, TXNRD1, TYMP, UAP1, UBA5, UBA7, UBE2J1, UBE2J2, UBE2K, UBE2L3, UBE2L6, UBE2QL1, UBFD1, UBXN4, UGDH, UGGT1, UGGT2, UGT2B17, ULK1, UNC50, UNC93B1, USB1, USO1, USP18, USP3, USP46, USP6, UTP14C, VAC14, VAMP4, VAMP5, VCP, VDR, VEGFA, VEZT, VKORC1, VKORC1L1, VOPP1, VPS26B, VPS33A, VPS35, VPS36, VPS37D, VPS54, VPS72, VRK2, VSIG10L, VWA5A, WDFY1, WDR45, WDR6, WDR7, WFS1, WIPI1, WIZ, WNT5B, XAF1, XBP1, XPO5, XRN1, YAE1, YES1, YIF1A, YIPF1, YIPF4, YIPF5, YIPF6, YWHAG, ZBP1, ZBTB2, ZBTB20, ZBTB38, ZBTB42, ZC2HC1A, ZC3H14, ZCCHC24, ZDHHC9, ZFP64, ZFTRAF1, ZFYVE1, ZFYVE21, ZFYVE26, ZKSCAN4, ZMIZ1, ZMYM6, ZMYND11, ZNF12, ZNF133, ZNF174, ZNF175, ZNF189, ZNF20, ZNF200, ZNF207, ZNF222, ZNF224, ZNF225, ZNF226, ZNF227, ZNF248, ZNF253, ZNF260, ZNF275, ZNF276, ZNF296, ZNF30, ZNF302, ZNF322, ZNF397, ZNF419, ZNF420, ZNF428, ZNF445, ZNF500, ZNF513, ZNF526, ZNF555, ZNF561, ZNF569, ZNF613, ZNF616, ZNF658, ZNF710, ZNF75D, ZNF775, ZNF79, ZNF92, ZNFX1, ZNRF1, ZNRF2, ZRANB2, ZSCAN21, ZSCAN26, ZSCAN32, ZSCAN9, ZSWIM8

Column: 41375_2019_392_MOESM7_ESM.xlsx-PC_signature_genes-Unnamed_2
Caption: downregulated in prePBs and PBs compared with MBC (Supplementary Fig. S8A and Supplementary Table **S4**)  Supplementary Table S4
Genes (485): AAK1, ABCC3, ABCF2, ABHD1, ABHD4, ACADM, ACADVL, ACO1, ACOXL, ACTA2, ADA, ADAM10, ADAR, ADHFE1, ADORA2A, AFF1, AK3, ALDH8A1, ANKRD36, ANKRD46, ANXA5, APOBEC3F, APOL1, ARHGAP18, ARHGEF3, ARHGEF40, ARSA, ARSB, ART5, ARVCF, ASPHD2, ASTN2, ATL1, ATP7A, ATP8B2, ATXN1, AUH, AVEN, AVPI1, B3GNT9, BCAN, BCAS3, BCL2, BET1, BICRA, BLZF1, BMP6, BSPRY, BTD, C1R, C21orf91, C2CD2, C3orf18, C4A, CABLES1, CACNG4, CADM1, CALU, CAMSAP2, CAPN2, CARD16, CARD6, CAV1, CC2D1B, CCDC117, CCDC85C, CD226, CD6, CDC14B, CDIP1, CDK2AP2, CDK5, CDK5RAP3, CDKN1C, CDKN2C, CDPF1, CDR2, CEP70, CEP72, CFLAR, CHODL, CHST11, CHST15, CLCN3, CLIP4, CLN3, CLOCK, CLPTM1L, CMPK2, CNP, COG3, COL24A1, CPAP, CPEB2, CPED1, CPNE5, CRB3, CREBL2, CSGALNACT1, CSNK1E, CTAGE4, CTH, CTSB, CYB561, CYFIP1, CYP2E1, CYTH4, CYTIP, DCAF5, DCBLD1, DDX60, DDX60L, DENND5B, DEXI, DHDDS, DHX58, DIPK1A, DLAT, DNAJC6, DNASE2, DPY19L4, DST, DUSP5, EBAG9, ECI2, EDEM2, EHD4, EIF4E3, ELP4, ENTPD1, EPB41L4A, ERAP1, ERCC4, ERGIC2, ERH, ESR1, EVA1B, EYA2, FAM114A1, FAM120B, FAM13A, FAM149A, FAM171A1, FAM174A, FAM217B, FAM47E, FAN1, FBXL16, FBXO22, FCGR2B, FCHSD2, FCRL5, FERRY3, FGF7, FGL2, FKBP11, FNDC3B, FOCAD, FOXO3, FRZB, FYCO1, GALNT2, GAS6, GATA3, GCLC, GFI1, GFPT1, GIGYF2, GJB3, GLCCI1, GLRX2, GMPR, GNPDA1, GNPNAT1, GOLPH3L, GPHN, GPR155, GPR19, GPR55, GRN, GSTM3, GTF2E2, HMGCL, HPCAL1, HSPA13, ICAM2, ICMT, IFI44, IFIT1, IFIT3, IFIT5, IGF1, IGF2R, IGLL5, IL6ST, INPP1, INPP4A, INSIG2, ISOC1, ISYNA1, ITGA6, ITM2B, ITM2C, KCNA2, KCNN3, KCTD1, KIAA0040, KIAA0513, KLHDC4, KLHL27, LACTB2, LAMC1, LAMP3, LARP1B, LGALS3BP, LIMA1, LIN7B, LIPA, LMAN1, LMF1, LRIF1, LRRN1, LUZP1, LY96, MACC1, MAGI3, MAN1A2, MANEAL, MAP3K13, MBD5, MCC, MDK, MEF2B, MFF, MIA3, MIMS2, MINAR1, MKLN1, MKRN2, MON2, MPHOSPH8, MRFAP1L1, MRPL35, MRPS18A, MSRB2, MTFR1, MX1, MX2, MYO1D, NACC2, NAGLU, NAT1, NEU1, NFIL3, NHSL1, NIPAL3, NLRC5, NME6, NMT2, NOC3L, NOD2, NPM2, NSMCE4A, NUCB2, NUP42, OAS1, OAS2, OAS3, OASL, ODF2L, OXR1, P2RX1, P2RX4, PAM, PAOX, PAPSS1, PATL2, PCDHAC1, PCMTD1, PCTP, PDHB, PDIA5, PDP2, PDXK, PECAM1, PELI3, PEPD, PGAP1, PI16, PI4K2B, PIAS3, PLAAT4, PLCD1, PLSCR1, PMEPA1, PNPT1, POGLUT3, POU5F1B, PPDPF, PPIL1, PPM1K, PPP2CB, PRCP, PRDM15, PRDX1, PRICKLE1, PRKCD, PRKCI, PRRC1, PRSS16, PRX, PSAP, PSMA4, PSMB2, PSME3, PTCH1, PTP4A3, PWWP2A, QKI, QPRT, RAB40B, RABGAP1L, RAD9A, RASSF6, RBM41, RBM43, RCBTB2, RCN1, RDH10, RDX, RELL1, RHBDD3, RHBG, RHOU, RNASEL, RORA, RPN1, RPRD1A, RRAGD, RRBP1, RTN3, S100A11, SAMD12, SAMHD1, SCPEP1, SDC1, SEC61A1, SERPINI1, SFMBT2, SFXN5, SGCB, SGK1, SGK3, SHFL, SHROOM3, SIL1, SIRAL1, SIRT4, SIX5, SLA, SLAMF7, SLC11A2, SLC16A14, SLC25A12, SLC2A12, SLC35C1, SLC35F5, SLC38A10, SLC39A8, SLC41A2, SLC44A1, SLC45A4, SLC47A1, SLC7A11, SMAD5, SMARCA5, SMOX, SNX18, SNX27, SOCS3, SP100, SPAG4, SPATS2L, SPRN, SPSB1, SRBD1, SRPRB, SRXN1, SSC5D, SSPN, SSR3, SSR4, ST3GAL5, ST6GALNAC4, STAMBP, STARD5, STAT1, STAT3, STK3, STX17, SWT1, SYTL3, TARS1, TBC1D20, TBC1D23, TBC1D2B, TBCEL, TCAIM, TEAD2, TECPR2, TEF, TEX2, TIMP2, TLR7, TM9SF2, TMED9, TMEM106B, TMEM117, TMEM200A, TMEM219, TMEM220, TMEM255A, TMEM33, TMEM41B, TMEM50B, TMEM9, TOLLIP, TOP1, TRAPPC9, TRIB1, TRIM22, TRIM32, TRIM5, TRIM69, TRIP11, TRPV6, TSEN15, TSEN2, TTC14, TTC38, TXNRD1, UAP1, UBE2J1, UBE2L3, UBE2QL1, UGDH, UGGT2, USP18, UTP14C, VAC14, VDR, VEZT, VPS26B, WFS1, WNT5B, YIF1A, YIPF4, ZBTB20, ZBTB38, ZBTB42, ZC2HC1A, ZC3H14, ZCCHC24, ZDHHC9, ZFTRAF1, ZMIZ1, ZMYND11, ZNF133, ZNF174, ZNF200, ZNF224, ZNF227, ZNF253, ZNF30, ZNF302, ZNF322, ZNF397, ZNF419, ZNF420, ZNF555, ZNF561, ZNF569, ZNF613, ZNF616, ZRANB2

Column: 41375_2019_392_MOESM7_ESM.xlsx-PC_signature_genes-Unnamed_3
Caption: downregulated in prePBs and PBs compared with MBC (Supplementary Fig. S8A and Supplementary Table **S4**)  Supplementary Table S4
Genes (1604): ABCA1, ABCA6, ABCB1, ABCB4, ABCB9, ABCD3, ABCG1, ABLIM1, ABR, ACAT2, ACD, ACOT7, ACP5, ACRBP, ACSF2, ACTB, ACTG1, ACTR3, ACVR1B, ACY3, ADAM8, ADAP2, ADARB1, ADAT1, ADAT2, ADCK2, ADCY3, ADD2, ADISSP, ADK, AFF2, AFF3, AGBL5, AGFG1, AGMAT, AGO1, AGO2, AGO4, AHR, AICDA, AK9, AKAP8, AKT2, ALDH7A1, ALKBH2, ALOX5AP, ALYREF, AMPD1, AMPD3, ANK3, ANKLE1, ANKRD33B, ANKRD37, ANKRD6, ANO1, ANXA11, AP1B1, AP1M1, AP1S2, APBB1, APBB2, APLP2, APOBEC3A, APOM, ARAP2, AREG, AREL1, ARF5, ARFGEF1, ARHGAP11A, ARHGAP17, ARHGAP24, ARHGAP26, ARHGEF1, ARHGEF10L, ARHGEF18, ARHGEF6, ARID1B, ARID4B, ARL13B, ARL4C, ARL4D, ARL5A, ARL6IP6, ARMH3, ARPC1B, ARPC4, ARRB1, ARRB2, ARRDC2, ARRDC4, ASAP3, ASB13, ASB2, ASB6, ASF1B, ATAD2B, ATF2, ATF7IP, ATF7IP2, ATG16L2, ATP6V0A2, ATP6V0E2, ATP8B1, ATP9B, ATPAF2, ATXN7L1, AURKB, AUTS2, B3GNT7, B4GALT1, B4GALT5, B4GALT6, BACC1, BACE2, BACH1, BACH2, BAG4, BAG5, BAIAP2L1, BANF1, BANK1, BCAP29, BCAS4, BCAT1, BCKDHB, BCL10, BCL11A, BCL2A1, BCL7A, BCL7B, BCL7C, BCLAF1, BDH1, BDH2, BEND4, BEX2, BEX3, BEX4, BIN1, BIN3, BIRC3, BIRC5, BLK, BLOC1S2, BLOC1S4, BLTP3B, BMAL2, BMP7, BNIP1, BNIP2, BPHL, BRD7, BRIP1, BROX, BRWD1, BTG1, BTLA, BTNL9, BZW2, C12orf42, C12orf57, C18orf54, C1QBP, C1orf162, C1orf21, C1orf35, C2CD3, C4orf46, C5orf34, C8orf58, C9orf72, C9orf78, CA2, CACNA1A, CALHM6, CALM1, CAMK1, CAMLG, CAMP, CAPG, CAPZB, CARD11, CARHSP1, CARNS1, CASZ1, CBFA2T3, CBLB, CBX5, CBX7, CCDC12, CCDC138, CCDC141, CCDC144A, CCDC18, CCDC22, CCDC34, CCDC59, CCDC6, CCL28, CCL3, CCL4, CCL5, CCNB1IP1, CCND3, CCNE2, CCNF, CCNG2, CCNL1, CCR6, CCR7, CCT5, CD19, CD1C, CD1D, CD22, CD24, CD37, CD52, CD55, CD69, CD72, CD79B, CD80, CD82, CD83, CD84, CD9, CDADC1, CDC14A, CDC25A, CDC25C, CDC40, CDC42, CDC45, CDC5L, CDCA7, CDCA7L, CDK13, CDK16, CDK19, CDK5R1, CDKN3, CDS2, CDT1, CEBPG, CELSR1, CEMIP2, CENPA, CENPE, CENPF, CENPH, CENPI, CENPL, CENPM, CENPO, CENPV, CEP15, CEP68, CEP95, CERS4, CFAP20, CFAP20DC, CFAP251, CFAP418, CFL1, CGRRF1, CHAF1B, CHCHD5, CHEK1, CHKA, CHMP1A, CHMP7, CHN2, CHPT1, CHRAC1, CHTF18, CIB1, CIITA, CIP2A, CISH, CIT, CIZ1, CKAP2L, CLEC16A, CLEC2B, CLN8, CLU, CMTM3, CMTM6, CMTM7, CNKSR2, CNN2, CNNM4, CNPPD1, CNPY3, CNR1, CNST, COA1, COIL, COL11A2, COLGALT1, COMMD2, COMMD5, COMMD6, COMMD7, COPG2, COQ7, CORO1A, COTL1, COX11, CPM, CPXM1, CR1, CREBBP, CREBRF, CRIM1, CRTC2, CRYM, CS, CSH1, CSK, CSNK2B, CSTPP1, CTDSPL2, CTHRC1, CTPS2, CTRL, CTSK, CTTN, CUL4A, CUX1, CXCL12, CXCL16, CXCR4, CXCR5, CXorf65, CYB561A3, CYCS, CYFIP2, CYP2U1, CYRIB, CYS1, CYTH1, CYTH3, DAGLB, DALRD3, DARS2, DBI, DCAF15, DCAF4, DCK, DCP2, DCTPP1, DCUN1D5, DDIAS, DDT, DDX19B, DDX21, DDX24, DDX28, DDX39A, DDX50, DDX52, DDX6, DEK, DELE1, DENND11, DENND5A, DEPDC1B, DERL1, DGKD, DHODH, DHX40, DIAPH2, DICER1, DLG1, DLL1, DLST, DMD, DMRTC1, DNA2, DNAAF9, DNAI4, DNAJA4, DNAJB1, DNAJC18, DNM2, DNMBP, DOP1B, DPEP2, DPF3, DPH5, DSCC1, DTD1, DTX1, DTX4, DUS3L, DUSP1, DUSP10, DUSP2, DUSP6, DUSP8, DUT, DVL2, DYNC2I1, DYNC2I2, DYNLL2, DYNLT2B, DYNLT3, DYRK2, DZANK1, DZIP3, E2F1, EBF1, ECD, EED, EEF1A1, EEF1E1, EEIG2, EFHD2, EGLN2, EGR1, EGR2, EGR3, EID3, EIF1, EIF4EBP2, EIF4G3, EIF5A2, ELAPOR2, ELF4, ELK4, ELL3, ELOB, ELOVL1, ELOVL5, EMG1, EMILIN2, EML4, EMP1, EPB41L2, EPHA4, EPHB6, EPM2A, ERCC1, ERMP1, ESCO2, ETF1, ETS1, EVC2, EXO1, EXO5, EXOC3, EXOSC2, EXOSC5, EZR, FABP5, FADS3, FAM111B, FAM117B, FAM167A, FAM209A, FAM209B, FAM20B, FAM216A, FAM234B, FAM53B, FAM81A, FANCA, FANCB, FANCD2, FANCE, FASN, FBL, FBP1, FBXL15, FBXO16, FBXO33, FBXO41, FCER2, FCF1, FCGBP, FCMR, FCRL1, FCRL2, FCRL3, FCRLA, FDFT1, FGR, FHL1, FIGNL1, FIP1L1, FIRRM, FLNA, FLNB, FMNL3, FMO4, FNDC1, FNIP1, FNIP2, FOS, FOSB, FOXK1, FOXM1, FOXP1, FOXP4, FSD1L, FXYD5, FYN, FYRD1, FZD2, FZR1, GABBR1, GABPA, GALNT12, GALNT14, GAMT, GAPT, GATAD2A, GATC, GBA3, GCHFR, GCNT1, GCNT2, GCOM1, GDAP1, GEMIN7, GFOD1, GGA2, GGNBP2, GID8, GINS2, GINS3, GINS4, GIT2, GJC1, GLMN, GLTP, GLUL, GMEB2, GMIP, GMPS, GNA12, GNA13, GNAZ, GNG10, GNL1, GON4L, GPATCH11, GPATCH2L, GPR137B, GPR18, GPRASP1, GPRC5D, GPX2, GPX4, GRAP, GRK2, GRK3, GRK6, GRM5, GSK3B, GSN, GSTA4, GTF3C4, H1-0, H2AZ1, HACD4, HACE1, HASPIN, HAUS5, HAUS7, HAUS8, HBA1, HBB, HBP1, HCK, HCST, HDAC1, HDAC4, HECA, HECTD2, HECW2, HEG1, HEMGN, HERC3, HGSNAT, HHEX, HIF1AN, HILPDA, HIP1R, HIVEP3, HLA-DMA, HLA-DMB, HLA-DOA, HLA-DPA1, HLA-DPB1, HLA-DRA, HLA-DRB1, HMGB1, HMGB2, HMGB3, HMGCS1, HMGXB4, HNRNPA0, HNRNPC, HNRNPDL, HNRNPH3, HNRNPM, HNRNPUL1, HOPX, HPRT1, HRK, HSF5, HSPA14, HSPA2, HSPB1, HSPD1, HSPE1, HTR3A, HTT, HUWE1, HVCN1, ICA1L, ICOSLG, IDH3B, IDI1, IER5, IFNGR2, IFRD1, IFT140, IFT57, IGF1R, IKBKE, IL12A, IL13RA1, IL16, IL2RA, IL4R, IL7, ILK, IMPA2, IMPDH2, INO80D, INPP5D, INPP5F, INTS1, INTS9, IPO11, IPO4, IPPK, IREB2, IRF8, IRS2, ISCA1, ITGAE, ITGAM, ITGB3BP, ITPKB, ITPRIP, IVD, JAG1, JAKMIP1, JAM3, JAZF1, JMJD1C, JUN, JUP, KANK2, KAT8, KATNA1, KATNAL1, KBTBD2, KBTBD4, KCNH8, KCNK12, KCNMA1, KCNMB4, KCNQ5, KCNRG, KCTD2, KCTD9, KDM4B, KDM6B, KHDC1, KHSRP, KIF14, KIF16B, KIF20A, KIF22, KIF3A, KIF5C, KIFC1, KLF2, KLF4, KLF6, KLF9, KLHL14, KLHL20, KLHL23, KLHL34, KLHL36, KMT2A, KMT5A, KYNU, L3MBTL3, LAMTOR5, LANCL1, LANCL2, LAPTM4B, LAPTM5, LARGE2, LAT2, LBH, LCK, LCOR, LCP1, LDLRAD4, LHFPL2, LHFPL6, LHPP, LIG1, LIMD2, LMBRD1, LMCD1, LMO2, LMO7, LNPEP, LONRF1, LPAR2, LPCAT1, LPCAT3, LPGAT1, LPP, LPXN, LRATD2, LRCH4, LRFN4, LRPPRC, LRRC34, LRRC57, LRRFIP1, LSM3, LSM4, LSM5, LSM6, LTA, LTA4H, LTB, LTBP1, LY86, LYL1, LYN, LYPD6B, LYPLA2, LYSMD2, LYZ, LZTS3, MACROH2A1, MAF1, MAGEE1, MAML3, MAN2C1, MAP2, MAP2K3, MAP3K14, MAP3K2, MAP3K20, MAP3K5, MAP3K8, MAP3K9, MAP4, MAP4K4, MAP7D3, MAP9, MAPK1, MAPK1IP1L, MAPKAP1, MARCHF1, MARCHF3, MARCHF9, MATR3, MAX, MBNL1, MBNL3, MBOAT2, MCM10, MCM2, MCM4, MCM5, MCM6, MCM7, MCOLN2, MCUB, MECP2, MED10, MED17, MED23, MED27, MED30, MEGF6, MELTF, MERTK, MEST, MET, METAP1D, METRNL, MEX3C, MFHAS1, MFSD2A, MGAT4A, MGAT5, MIB2, MICAL3, MID1IP1, MIDEAS, MIF4GD, MIIP, MILR1, MIS18A, MKNK2, MMD, MME, MNAT1, MND1, MNDA, MNMIP1, MNT, MOB3B, MOB4, MPEG1, MRPL10, MRPL11, MRPL9, MRRF, MS4A1, MS4A7, MSANTD3, MSH6, MT-CO3, MTFR2, MTHFR, MTMR12, MTMR14, MTRF1, MTRFR, MTSS1, MYB, MYBL1, MYC, MYEF2, MYLIP, MYNN, MYO1E, MYO9A, MYSM1, NAF1, NAMPT, NANOS1, NAP1L1, NAP1L5, NAT14, NCF2, NCR3, NDE1, NDUFA10, NDUFAF5, NDUFB3, NDUFB8, NECAP2, NEDD4L, NEIL1, NEIL3, NEK6, NEXMIF, NFATC1, NFKBIA, NFKBID, NGDN, NHP2, NIBAN3, NINJ2, NIP7, NIPAL2, NIPAL4, NIPSNAP1, NIPSNAP3B, NKX3-1, NLE1, NLRP4, NOB1, NOL9, NOP16, NOP53, NOTCH2, NPIPB11, NPL, NR2C2AP, NR4A2, NRDE2, NRF1, NSF, NSMCE1, NSMF, NT5E, NTAN1, NUDC, NUDT1, NUDT15, NUDT21, NUDT7, NUMBL, NUP153, NUP155, NUP54, NUP58, NUP88, NXT1, OFD1, OGFRL1, OGG1, OPA1, OPN3, ORC1, OSBPL10, OSER1, OTUB1, P2RX5, P2RY12, P2RY14, PA2G4, PACS1, PAFAH1B2, PALLD, PANK1, PAQR4, PAQR8, PARP15, PARPBP, PARVG, PASK, PATZ1, PAWR, PAX5, PBK, PBX3, PCBP2, PCDH9, PCIF1, PCM1, PCYOX1L, PDE7A, PDE8B, PDGFD, PDGFRA, PDK3, PDLIM2, PDRG1, PDS5B, PDZD8, PEG10, PELI2, PER1, PER2, PF4, PFAS, PFDN4, PFDN5, PFKFB3, PGAP3, PGBD3, PGBD5, PGLS, PHC1, PHC3, PHF19, PHF7, PHLDB2, PHLPP1, PHLPP2, PHTF2, PI4K2A, PIAS2, PIGA, PIGB, PIGT, PIK3CD, PIK3IP1, PIM1, PINX1, PIP4K2A, PIP4P1, PITPNC1, PKIA, PKIG, PKMYT1, PKN1, PLA2G2D, PLAGL1, PLCB2, PLEKHA1, PLEKHF2, PLEKHG1, PLEKHO1, PLK2, PLK3, PLPP1, PLSCR3, PM20D2, PMAIP1, PMM1, PMPCB, PNKD, PNPLA6, POC1A, POFUT4, POGLUT2, POLB, POLD1, POLDIP3, POLE, POLE2, POLE4, POLR1C, POLR1E, POLR1F, POLR2G, POLR3K, POM121, POU4F1, POU6F1, PPBP, PPIH, PPP1R14B, PPP1R15A, PPP2CA, PPP4R1, PPP4R3A, PPP4R3B, PPP6R1, PRAG1, PRDM4, PRIM2, PRKAA1, PRKCB, PRKCE, PRKCH, PRKCSH, PRMT2, PRMT3, PRNP, PRPF31, PRPS1, PRR5L, PRXL2A, PSD3, PSMD11, PSRC1, PSTK, PSTPIP1, PTAFR, PTBP1, PTCD1, PTCRA, PTDSS1, PTEN, PTGDR, PTGER4, PTGS1, PTK2, PTMA, PTPN18, PTPN6, PTPN9, PTPRE, PTPRK, PTRHD1, PURB, PVRIG, PXK, PXMP2, QPCT, QRICH1, QTMAN, R3HDM2, RAB11FIP1, RAB11FIP4, RAB26, RAB30, RAB33A, RAB3IP, RAB4B, RABEP1, RAD23B, RAD51, RAD54B, RAD54L, RANBP2, RANBP9, RAP1GAP2, RAP1GDS1, RAP2A, RAPGEF5, RAPH1, RASA4, RASGEF1B, RASGRP2, RASSF1, RASSF3, RBM27, RBM3, RBM33, RBM38, RBMS1, RC3H1, RC3H2, RCC1, RCL1, RDM1, RECK, REL, RELA, RELB, REV1, RFC2, RFC3, RFTN1, RFX3, RGS10, RGS13, RGS2, RGS8, RHEBL1, RHOB, RHOF, RHOG, RILPL2, RIN3, RIOK1, RIPK2, RIPOR1, RIPOR2, RLIM, RLN2, RMI2, RMND5A, RNASEH2A, RNF125, RNF126, RNF130, RNF138, RNF144B, RNF26, RNF38, RNF8, RNFT2, RPA3, RPGR, RPL11, RPL13, RPL15, RPL18, RPL18A, RPL27A, RPL29, RPL31, RPL35A, RPL36, RPL7, RPLP2, RPRD1B, RPS10, RPS15, RPS2, RPS20, RPS21, RPS28, RPS6KA1, RPS7, RPUSD2, RRAS2, RRM1, RRM2B, RRN3, RRP12, RRP1B, RRP7A, RTTN, RUBCNL, RUFY2, S100A10, S100A12, S1PR1, SACK1D, SAFB, SAMD4A, SAPCD2, SARS2, SATB1, SAV1, SBDS, SCAI, SCARB1, SCCPDH, SCML1, SDHAF2, SDHAF4, SEC22C, SEC61A2, SEC61B, SELENOP, SENP1, SENP3, SENP7, SERP2, SERPINA9, SERPINB8, SERTAD2, SESN3, SESTD1, SETDB2, SETMAR, SF3A2, SF3A3, SF3B2, SFN, SFR1, SFTPB, SFXN1, SFXN3, SGPL1, SGPP2, SGTA, SH2B3, SH2D3A, SH3BGRL3, SH3GL1, SH3KBP1, SH3RF1, SH3TC1, SH3YL1, SHKBP1, SIAH1, SIGLEC10, SIK3, SIMC1, SIN3A, SINHCAF, SKA1, SKA3, SKAP1, SKI, SKP1, SLBP, SLC15A3, SLC16A7, SLC17A9, SLC1A1, SLC20A1, SLC25A13, SLC25A24, SLC25A26, SLC25A29, SLC25A33, SLC25A34, SLC25A35, SLC25A51, SLC26A6, SLC2A1, SLC39A3, SLC41A3, SLC43A1, SLC43A3, SLC44A2, SLC46A3, SLC5A6, SLC66A2, SLC6A16, SLC6A6, SLC75A1, SLC9A1, SLC9A7, SLC9A8, SLF1, SMAD3, SMAD4, SMAGP, SMAP2, SMARCD2, SMIM20, SMPD4, SMPDL3A, SMURF1, SMYD5, SNAP23, SNN, SNRNP200, SNRNP40, SNRPA, SNRPB, SNRPD1, SNRPD2, SNRPF, SNTB1, SNX10, SNX11, SNX21, SNX22, SNX25, SNX3, SNX8, SOBP, SORD, SORL1, SOS2, SOX4, SP4, SPAG16, SPAG8, SPATA13, SPATA32, SPC25, SPG11, SPIB, SPINK2, SPINT2, SPIRE1, SPN, SPOCK2, SPOPL, SPRED2, SPTLC1, SQLE, SREBF1, SREBF2, SRGAP2, SRSF11, SRSF5, SSBP2, SSH2, SSRP1, SSU72, ST14, STAG3, STAT5A, STAT5B, STAT6, STK11IP, STK16, STK17A, STK25, STMN1, STMN3, STMP1, STRADA, STRBP, STRIP2, STRN, STX10, STX6, STXBP5, STXBP6, SUN1, SUN2, SUSD1, SUV39H1, SVBP, SYBU, SYF2, SYNGR3, SYPL1, SYS1, SYT11, SYT17, SZRD1, SZT2, TACC3, TADA3, TAF8, TAGAP, TAGLN2, TANC2, TARBP1, TARS2, TAX1BP3, TBC1D22A, TBC1D4, TBPL1, TCAF2, TCEA1, TCEA2, TCF25, TCL1A, TCL1B, TCP11L2, TDP1, TDRKH, TEDC1, TELO2, TEPSIN, TESC, TESPA1, TET3, TEX10, TFAM, TFEC, TFR2, TGFBR1, TGFBRAP1, TGIF1, THOC6, TICAM1, TIGD1, TIMM8A, TJP2, TK1, TLE4, TLE5, TLN1, TLNRD1, TLR1, TLR10, TMEM116, TMEM120A, TMEM131L, TMEM151B, TMEM154, TMEM163, TMEM231, TMEM234, TMEM237, TMEM43, TMEM71, TMF1, TMOD2, TMSB15A, TNF, TNFRSF8, TNFSF11, TNFSF4, TNK1, TOMM20, TOMM34, TONSL, TOP1MT, TP53, TP53INP2, TPCN1, TPGS2, TPM3, TPM4, TPP2, TRA2B, TRAF3IP2, TRAF4, TRAF5, TRAP1, TRIM11, TRIP13, TRMO, TRMT44, TRPM7, TRPS1, TSC22D3, TSPO, TSPYL4, TSPYL5, TTC27, TTC28, TTC39C, TTC7A, TTC9, TTN, TUBA1A, TUBA1B, TUBA1C, TUBB, TUBB2A, TUBB2B, TUBB3, TUBB4B, TUFM, TXN2, TXNRD2, UBA2, UBAC2, UBALD2, UBAP2L, UBASH3B, UBE2C, UBE2D4, UBE2S, UBE2T, UBR4, UBXN2B, UCK1, UGT8, UHRF1, ULK4, UNC119, UNG, URB2, USP12, USP13, USP22, USP24, USP39, USP7, USPL1, UST, UTP23, UVRAG, VAV2, VAV3, VCL, VEGFB, VEZF1, VNN2, VPREB3, VPS13D, VPS28, VPS51, VPS53, VTI1A, WASF1, WDCP, WDFY4, WDHD1, WDPCP, WDR1, WDR35, WDR37, WDR54, WDR74, WDR75, WDR76, WIPF1, WRAP53, WWP2, XAGE2, XKRX, XPO6, XTBD1, YEATS4, YJU2, YPEL1, YRDC, YWHAH, YWHAZ, ZBED1, ZBED11, ZBED2, ZBTB10, ZBTB11, ZBTB14, ZBTB16, ZBTB18, ZBTB44, ZBTB5, ZC3H12D, ZC3H15, ZCCHC18, ZCCHC7, ZDHHC21, ZDHHC5, ZEB2, ZFAND2B, ZFC3H1, ZFHX3, ZFP36L1, ZFR, ZFX, ZMAT1, ZNF165, ZNF185, ZNF254, ZNF32, ZNF331, ZNF335, ZNF33B, ZNF34, ZNF350, ZNF367, ZNF385B, ZNF408, ZNF415, ZNF439, ZNF548, ZNF628, ZNF638, ZNF639, ZNF675, ZNF770, ZNF821, ZNF831, ZNF836, ZNF846, ZNHIT3, ZPBP2, ZXDA, ZXDC, ZYX, ZZEF1
